Paper: PMC11339338
Source: Rummagene, which extracts columns of genes from supplementary tables. Genes are given as human symbols even where the study used another organism, and not in the table's order.

Column: 41467_2024_51742_MOESM1_ESM.pdf-7-RPS3A
Genes (7): FAU, MRPS18C, RPL13, RPL22L1, RPL30, RPL7, RPS9

Column: 41467_2024_51742_MOESM1_ESM.pdf-25-qPCR
Genes (14): CXCR4, FOXA2, GAPDH, METTL14, METTL3, NANOG, PAX6, POU5F1, SOX1, SOX17, SOX2, SUV39H1, SUV39H2, TBXT
